Paper: PMC8516408
Source: Rummagene, which extracts columns of genes from supplementary tables. Genes are given as human symbols even where the study used another organism, and not in the table's order.

Column: baab065.nxml--Gene_name
Caption: body fluids, which may indicate that these proteins are essential for various life activities (**Table 2**)  List of 93 proteins shared among all 17 body fluidsHSPA5VCPKRT5CLIC1TFUBA1KRT10KRT14P4HBATP5F1BPRDX6YWHAZYWHAEJUPCATIGKCS100A9PGDPGAM1PKMYWHAGCAPN1GDI2CLTCEEF1GPRDX2TYMPMSNCAPGGLRXSERPINA1IGHG3TPM3HBBH4C1PEBP1MYH9A2MPRDX1HBDPFN1LCN2FGGMDH1ANXA5IQGAP1PIGRS100A11HSPB1CTSDIGHG1ENO1PPIBAPOA1ACTN4SERPINB1ECM1ACTBDSPPPIALGALS3PNPCSTBLTFEEF2KRT9GSNARPC4AZGP1ALBACTR2GAPDHTPI1VCLVIMTXNHSPA8SERPINA3ALDOAKRT1TALDO1KRT2LMNAHBA1HSP90AA1TKTPGK1LDHAIGHG4S100A8ANXA1C3GSTP1
Genes (89): A2M, ACTB, ACTN4, ACTR2, ALB, ALDOA, ANXA1, ANXA5, APOA1, ARPC4, ATP5F1B, AZGP1, C3, CAPG, CAPN1, CAT, CLIC1, CLTC, CSTB, CTSD, DSP, ECM1, EEF1G, EEF2, ENO1, FGG, GAPDH, GDI2, GLRX, GSN, GSTP1, H4C1, HBA1, HBB, HBD, HSP90AA1, HSPA5, HSPA8, HSPB1, IQGAP1, JUP, KRT1, KRT10, KRT14, KRT2, KRT5, KRT9, LCN2, LDHA, LGALS3, LMNA, LTF, MDH1, MSN, MYH9, P4HB, PEBP1, PFN1, PGAM1, PGD, PGK1, PIGR, PKM, PNP, PPIA, PPIB, PRDX1, PRDX2, PRDX6, S100A11, S100A8, S100A9, SERPINA1, SERPINA3, SERPINB1, TALDO1, TF, TKT, TPI1, TPM3, TXN, TYMP, UBA1, VCL, VCP, VIM, YWHAE, YWHAG, YWHAZ
